Paper: PMC8149899
Gene lists read by software from the paper's tables and supplementary files (Rummagene). Names were converted to human gene symbols, whatever the organism studied; row order is not kept.

Column: Table_1.xlsx-Additional_Table_1-Unnamed_4
Caption: base and identified 221 non-silent mutations and insertions/deletions (indels) (124–154 non-silent mutations per tumor, **Additional Table 1**)  Click here for additional data file
Genes (172): ERICH5, SAMD3, REL, MOSPD1, KRT28, RTN3, GSKIP, SLC35E2B, PRR30, NEK2, HIF3A, RET, RGN, VPS13A, ZNF804B, NBPF9, PRB2, RRN3, TIMCC, REPS1, OAS3, TTF2, FSIP2, RIMS2, ATAD2B, TSNAX, SUPT20HL1, MUC2, ZDHHC11, ZNF616, HRNR, CDH11, ARMCX4, NCF1, KRTAP2-1, TSC1, HLA-DQA2, THRAP3, DENND6A, SLC60A2, CUBN, SHOC1, LMBRD2, PHETA1, ANKRD18B, HERC1, NOS3, HSF5, SLC26A4, MSH4, PBRM1, CD2BP2, CDK12, CLPS, UBA6, CRYGB, PTPN13, HELZ2, BRD8, BANK1, TMEM33, PABPC3, TUBGCP2, CYP51A1, DSCAM, DNAH7, APEX2, GPRC6A, JMJD1C, DNMT1, SLC35G6, CEP120, TPMT, AFG2A, RICTOR, IFI16, HS3ST2, TPTE2, CCNK, CEP57, EIF4B, CDCA2, KIF11, PABPC1, HLA-DQA1, WDR1, TMEM248, DNAH6, SLC4A8, DDX25, UNC13C, C5AR2, BIRC5, MINDY2, FZD8, CTNNAL1, CLPX, PGBD1, HSP90AB1, NANOGNB, KLRC3, NALCN, ZNF430, POLQ, ZNF721, MUC12, MTSS1, SIGLEC10, CTNND1, ZNF208, ZNF99, TTN, MTO1, HLA-DRB1, BBX, BHMT2, BTBD19, SMARCA1, STBD1, ZNF681, PTPRK, SNCAIP, ZNF331, ARMCX5, PRRC2C, CDK11B, ZNF141, NBR1, SP100, MUC4, MUC13, NDC1, POTEG, FLG, PATZ1, IGFN1, DICER1, UGT2B7, RAD51AP2, SGO2, REG3A, RPS3A, DNAH9, TMTC1, ZNF578, HLA-DRB5, ZNF17, PLIN4, ZNF14, FAM133A, SUSD2, NEK3, SETD4, ZNF662, CDKN2AIP, BTAF1, PARP4, KCNQ3, SPATA31C2, AHNAK2, MUCL3, ZNF467, FBXW11, OR5D18, OR2L3, NPFFR2, RHPN2, TMEM67, LARS2, NT5C2, CLDN7, FBH1
